Paper: PMC1906768
Gene lists read by software from the paper's tables and supplementary files (Rummagene). Names were converted to human gene symbols, whatever the organism studied; row order is not kept.

Column: 1471-2164-8-165.nxml--Symbol
Caption: comparison of cartilage and non-cartilage tissues with data derived from the U133A (n = **2**)  Non-redundant set of 161 cartilage-selective genes organized by chromosomal locationTBX15ZNF697NGFBCOL11A1BCL10MCOLN2228314_atLRRC8CPTGFRRLFCOL9A2MATN1PDPNTNFRSF18ITGA10THBS3SCYL1BP1KCNT2244533_atARF1222348_atSLC4A5HSPC159RHOQMATN3SULT1C2236289_atBCL2L11FLJ16008KLF7NRP2SERPINE2FN1B3GNT7ADAMTS9ANKRD28GALNTL2IRAK2SETD5FNDC3BB3GNT5CYTL1IBSP229221_atCOL25A1PET112LEDNRA1563414_atOSMRC1QTNF3ZFYVE16225611_atMAST4EDIL3230204_at230895_atHAPLN1PDLIM4SQSTM1COL11A2SCUBE3CMAH236685_atBMP6COL9A1COL10A1ULBP2LRP11SOD2SYNJ2WTAPHIG2KIAA1718FAM62BUBE3CTNFRSF10DSLC25A37ChGnRB1CC1C8orf72EIF2C2HAS2TRPS1WISP1235821_atPTK2ZCCHC7RPS6GLIS3SLC28A31555841_atMGC17337EDG2229242_atCOL27A1ITGB1C10orf49YME1L1AKR1C2CHST3LOXL4SFXN3228910_atCD44FOSL1RELAMMP12MMP13MMP3KIAA0999ASAMLOC399959ETNK1SOX5CHST11ATF1SRGAP1DSPG3LOC338758KIAA0701SLC41A2RHOFFZD10NUPL1USP12UFM1LECT1GPC6ERO1LBDKRB1SEMA6DLACTBARIH1CSPG4AGC1LOC283824VASNWWP2NOS2ALOC201181MSI2PITPNC1TGIF1552288_at1552289_a_atZNF146RELBMIAZNF160SNX5BMP2RNF24HSUP1MATN4BICRUNX1LIFRP4-756G23.1RPS6KA3TNMDRP6-213H19.1
Genes (128): MATN3, CHST3, SLC41A2, LRRC8C, LIF, SOX5, ZNF146, USP12, NUP58, COL9A1, YME1L1, COL27A1, WTAP, CSGALNACT1, SOD2, BCL10, UBE3C, ITGB1, VASN, RNF24, GLIS3, CSPG4, CD44, PTGFR, ETNK1, CYTL1, SQSTM1, BCL2L11, MAST4, SLC25A37, MMP3, NRP2, GORAB, FOSL1, ESYT2, AGO2, COL11A1, EPYC, PDPN, EDIL3, SFXN3, HAS2, BMP2, ADAMTS9, COL9A2, PITPNC1, AKR1C2, C1QTNF3, CNMD, RELA, RHOF, GPC6, RLF, MMP13, FAM110B, BDKRB1, ZNF697, SYNJ2, BMP6, PTK2, COL10A1, FN1, TRPS1, RPS6, MATN1, THBS3, IBSP, RPS6KA3, RHOQ, SRGAP1, ZNF160, TBX15, CLMP, ARIH1, SETD5, ERO1A, LACTB, GALNT15, HILPDA, KLF7, GATB, TNFRSF10D, LGALSL, LRP11, MMP12, B3GNT7, B3GNT5, ULBP2, RB1CC1, MCOLN2, EDNRA, SERPINE2, IRAK2, RELB, SULT1C2, COL25A1, SEMA6D, ZFYVE16, ATF1, MSI2, WWP2, CHST11, MIA, FNDC3B, SLC4A5, MATN4, SLC28A3, HAPLN1, FZD10, OSMR, ITGA10, TNFRSF18, KCNT2, NGF, TNMD, UCMA, ZCCHC7, ANKRD28, RUNX1, UFM1, ARF1, SNX5, LOXL4, CCN4, COL11A2, SCUBE3, NOS2, PDLIM4
